Paper: PMC10996219 (part 1 of 2)
Gene lists read by software from the paper's tables and supplementary files (Rummagene). Names were converted to human gene symbols, whatever the organism studied; row order is not kept.

Column: 12935_2024_3305_MOESM1_ESM.pdf-0-GUCY1A1
Genes (38): ABCB4, ALPL, ATP10A, BMP5, C1QTNF1, CDH6, COL4A6, COMP, CORIN, CPXM2, CXADR, DSP, EFHD1, EPHB6, FAT1, GLDN, GUCY1B1, HOXD8, IGFBP2, IP6K3, ITGA11, KCNH1, KRT7, LMCD1, LRRC32, MFAP5, MYO1D, NKD2, NRXN3, PI16, PRR5L, PTHLH, SCRG1, SORBS2, TBX18, TINAGL1, VIT, WT1

Column: 12935_2024_3305_MOESM1_ESM.pdf-1-ADAM23
Genes (41): ADAMTS5, AHNAK2, ANGPT1, CACNA1H, CARD9, CCDC85A, CD14, CD1D, CHN1, CLEC1A, CPXM2, CRIP2, CYGB, EFNB2, EMILIN2, FLRT2, FOXA2, GABRA2, GPRC5C, GUCY1A1, ID1, IGFBP2, ISL1, KISS1, KRT19, KRT7, MALL, MBP, MCOLN2, NRP2, NTNG1, NYNRIN, OXTR, PAPPA, PNMA2, POSTN, PPP2R2B, PRDM1, PSG1, PSG3, SACK1D

Column: 12935_2024_3305_MOESM1_ESM.pdf-2-PSG4
Genes (20): PSG5, PSG6, PSG7, PSG9, RASL12, RBPMS2, RECK, RGS4, SLC14A1, SLC2A12, STAC, STMN3, SULF2, TFAP2A, TIMP3, TINAGL1, TMEFF2, TMEM176A, TMEM176B, VWA5A

Column: 12935_2024_3305_MOESM1_ESM.pdf-3-IFITM3; 12935_2024_3305_MOESM1_ESM.pdf-3-IFITM3_1
Genes (46): ACTA2, ACTG2, B2M, CD44, CFD, COL3A1, COTL1, CSRP1, CXCL1, DCN, FBLN1, FHL1, FHL2, FTL, GLRX, HLA-B, HMGA1, HSPB1, IFITM2, METRN, MFAP4, MYL6, MYL9, MYLK, PDLIM1, PHLDA2, PLAAT4, RACK1, RARRES2, RBP1, RPL10A, RPL12, RPL3, RPL7A, RPL8, RPS12, RPS18, RPS2, RPS3, RPSA, SEC61G, SLC25A6, TAGLN, TNFRSF11B, TNFRSF12A, VIM

Column: 12935_2024_3305_MOESM1_ESM.pdf-4-CCL2; 12935_2024_3305_MOESM1_ESM.pdf-4-CCL2_1
Genes (46): ANGPT1, ARPC2, ARPC5, ASPH, ATP5MC1, ATP5MK, BID, CALM2, CAV2, CITED2, CYCS, DKK1, GAS6, GCLM, GPRC5A, GTF2A2, HSBP1L1, IGFBP3, IGFBP5, KRT10, KRTAP1-5, MEST, MPC2, MTDH, NHP2, ODC1, OPN3, PDCD5, PFN1, POMP, PPP1R14B, PRELID1, RAB32, RAB5IF, RND3, SELENOM, SH3BGRL3, SMURF2, SRM, STC2, TFAP2A, TIMM8B, TMEM14B, TXNRD1, UGCG, ZFAND5

Column: 12935_2024_3305_MOESM1_ESM.pdf-5-DDA1; 12935_2024_3305_MOESM1_ESM.pdf-5-DDA1_1
Genes (49): ARHGAP29, BDNF, BOLA3, CAV1, CCN1, CCND1, CCND3, CFL1, CLTB, COX20, COX7A2, CTNNAL1, DAB2, DYNLL1, EIF4EBP1, EMC6, F3, FKBP1A, FTL, GNG11, GTF2H5, HEBP1, KRT18, LHFPL6, MKKS, MLF2, MRPL14, MYDGF, NEDD8, NME1, OSTC, PFN2, PLAU, POLE4, RGCC, RHEB, RPL22L1, RRAS2, SERP1, SLC16A3, SLC20A2, SLC7A11, SNU13, SRGN, STAT1, STMP1, SULF1, UQCR10, ZYX

Column: 12935_2024_3305_MOESM1_ESM.pdf-6-PELO
Genes (43): ADM, BRIX1, C1S, CDC42EP1, CEMIP, COL14A1, COL1A2, COL6A2, CXCL12, CYB5A, CYP1B1, EXT1, FST, GADD45A, GRN, LMO7, LRP1, LTBP4, MGP, MMP2, MT1E, MT2A, NBL1, NR2F1, OXTR, P3H2, PAPSS2, PBX1, PBX3, PDLIM7, PNRC1, POC1B, PSAP, PTGDS, QSOX1, RHOBTB3, SELENOP, SOD3, TGFBI, TIMP3, TUBB6, USP53, VASP

Column: 12935_2024_3305_MOESM1_ESM.pdf-6-PELO_1
Genes (47): ADM, BRIX1, C1S, CDC42EP1, CEMIP, COL14A1, COL1A2, COL3A1, COL6A2, CXCL12, CYB5A, CYP1B1, EXT1, FBLN1, FST, GADD45A, GRN, HMGA1, LMO7, LRP1, LTBP4, MFAP4, MGP, MMP2, MT1E, MT2A, NBL1, NR2F1, OXTR, P3H2, PAPSS2, PBX1, PBX3, PDLIM7, PNRC1, POC1B, PSAP, PTGDS, QSOX1, RHOBTB3, SELENOP, SOD3, TGFBI, TIMP3, TUBB6, USP53, VASP

Column: 12935_2024_3305_MOESM1_ESM.pdf-7-MLXIP
Genes (46): ADH1B, ANGPTL2, APP, BTG1, C12orf57, C1R, CAMLG, CCDC80, CCNI, CDH11, COL6A1, COL6A3, COL8A1, CST3, CTSF, CTSK, EIF3E, FMOD, FN1, FOXN3, GPNMB, H3-3A, HCFC1R1, HTRA1, MYO6, N4BP2L2, NOP53, NPC2, PARM1, PCBP2, PFDN5, PLPP1, PNISR, PTMA, PTN, REV3L, RGS10, RPLP1, SERPINF1, SERPING1, SMPDL3A, SOX4, TIMP2, VCAN, ZFP36L1, ZFP36L2

Column: 12935_2024_3305_MOESM1_ESM.pdf-7-MLXIP_1
Genes (48): ADH1B, ANGPTL2, APP, BTG1, C12orf57, C1R, CAMLG, CCDC80, CCNI, CDH11, COL6A1, COL6A3, COL8A1, CST3, CTSF, CTSK, DCN, EIF3E, FMOD, FN1, FOXN3, GPNMB, H3-3A, HCFC1R1, HTRA1, MYO6, N4BP2L2, NOP53, NPC2, PARM1, PCBP2, PFDN5, PLPP1, PNISR, PTMA, PTN, RBP1, REV3L, RGS10, RPLP1, SERPINF1, SERPING1, SMPDL3A, SOX4, TIMP2, VCAN, ZFP36L1, ZFP36L2

Column: 12935_2024_3305_MOESM1_ESM.pdf-8-NID1
Genes (41): AKAP12, BMPR2, C11orf96, C1orf21, CCPG1, COL1A1, COL4A2, CYBRD1, DDX17, EEF2, EIF4B, EMILIN1, ERP29, FBN1, FCGRT, FOXP1, FXYD1, GBP2, ITGA11, ITGB8, ITIH5, JUN, JUNB, LXN, MEIS2, MT-ND3, NENF, NFIA, NREP, PAMR1, PAPPA, PCYOX1, RAB13, RBPMS, RSPO1, SAT1, SH3BGRL, SULF2, TXNIP, ZCCHC24, ZMAT3

Column: 12935_2024_3305_MOESM1_ESM.pdf-8-NID1_1
Genes (44): AKAP12, B2M, BMPR2, C11orf96, C1orf21, CCPG1, CFD, COL1A1, COL4A2, CYBRD1, DDX17, EEF2, EIF4B, EMILIN1, ERP29, FBN1, FCGRT, FOXP1, FXYD1, GBP2, ITGA11, ITGB8, ITIH5, JUN, JUNB, LXN, MEIS2, MT-ND3, NENF, NFIA, NREP, PAMR1, PAPPA, PCYOX1, RAB13, RARRES2, RBPMS, RSPO1, SAT1, SH3BGRL, SULF2, TXNIP, ZCCHC24, ZMAT3

Column: 12935_2024_3305_MOESM1_ESM.pdf-9-GPX3
Genes (45): ADD3, APOE, CIRBP, COL18A1, COL5A1, DDAH2, DDR2, DDX5, DHRS3, DST, EGR1, FGF7, HSPB6, IGBP1, ISCU, ISOC1, ITGAV, LAMA4, LAMB1, LAMP2, MARCKSL1, MMP14, MOXD1, NFIX, OSR2, PCOLCE, PDGFRA, PDGFRB, PFDN4, PLD3, PPIC, RAB23, RARRES1, RB1CC1, SELENOW, SLC25A36, SPRY1, STAT3, TBX3, THBS1, THBS2, TRIM56, UBXN1, WSB1, ZNF503

Column: 12935_2024_3305_MOESM1_ESM.pdf-9-GPX3_1
Genes (46): ADD3, APOE, CIRBP, COL18A1, COL5A1, DDAH2, DDR2, DDX5, DHRS3, DST, EGR1, FGF7, HSPB6, IGBP1, ISCU, ISOC1, ITGAV, LAMA4, LAMB1, LAMP2, MARCKSL1, MMP14, MOXD1, NFIX, OSR2, PCOLCE, PDGFRA, PDGFRB, PFDN4, PLAAT4, PLD3, PPIC, RAB23, RARRES1, RB1CC1, SELENOW, SLC25A36, SPRY1, STAT3, TBX3, THBS1, THBS2, TRIM56, UBXN1, WSB1, ZNF503

Column: 12935_2024_3305_MOESM1_ESM.pdf-10-MMP23B
Genes (38): A2M, ASAH1, BST2, COL15A1, CTSA, EIF1, FABP3, FBN2, FBXO32, FDFT1, FDPS, FOS, GREM1, GSN, HLA-A, HMGCS1, ID2, IDI1, IER2, INSIG1, ITM2B, LGALS3BP, LPIN1, LUM, MDK, MVD, PLAC9, PLAT, PRXL2A, SFRP1, SQLE, TIMP1, TKT, TMEM176A, TMEM176B, TMEM97, UBXN11, ZFP36

Column: 12935_2024_3305_MOESM1_ESM.pdf-10-MMP23B_1
Genes (47): A2M, ASAH1, BST2, BTG1, COL15A1, CTSA, CTSK, EIF1, ERP29, FABP3, FADS1, FBN2, FBXO32, FDFT1, FDPS, FOS, GPNMB, GREM1, GRN, GSN, HLA-A, HMGCS1, ID2, IDI1, IER2, INSIG1, ITM2B, LGALS3BP, LPIN1, LUM, MDK, MVD, NPC2, PLAC9, PLAT, PRXL2A, PSAP, SCD, SFRP1, SQLE, TIMP1, TKT, TMEM176A, TMEM176B, TMEM97, UBXN1, ZFP36

Column: 12935_2024_3305_MOESM1_ESM.pdf-11-TMEM176B
Genes (28): ACAT2, ATF4, CCNG1, CCNI, COX4I1, CTSD, CYGB, FADS2, FASN, GLMP, HEXA, HLA-E, HMGCR, IRF2BP2, LDLR, LSS, MMAB, MMP21, MSMO1, NAP1L1, NEU1, ORAI3, PIK3IP1, PRUNE2, QPRT, ST13, TPGS1, TPP1

Column: 12935_2024_3305_MOESM1_ESM.pdf-11-TMEM176B_1
Genes (47): ACAT2, APOE, ATF4, B2M, C1S, CAMLG, CCNG1, CCNI, CIRBP, COX4I1, CTSD, CTSF, CYGB, EIF3E, FADS2, FASN, FBLN1, GLMP, HEXA, HLA-E, HMGCR, IGBP1, IRF2BP2, LDLR, LSS, MMAB, MMP14, MMP2, MSMO1, NAP1L1, NEU1, NR2F1, ORAI3, PFDN4, PIK3IP1, PNRC1, PRUNE2, PTGDS, PTMA, QPRT, RAB13, SAT1, SELENOP, ST13, TGFBI, TPGS1, TPP1

Column: 12935_2024_3305_MOESM1_ESM.pdf-12-SCPEP1_1
Genes (49): ACLY, ANGPTL2, BAG1, BBC3, C1R, CCNB1IP1, CEBPB, CFD, COL14A1, CYBRD1, DHCR7, EIF4B, ELOVL5, FN1, FOXN3, GLUL, GPR137B, HLA-B, HSD17B11, HSD17B14, LAMP1, LAMP2, MFAP4, MGP, MLXIP, NBL1, NUPR1, PBX1, PBX3, PCBP2, PCOLCE, PERP, PLIN2, RARRES2, RGS10, SDCBP, SERPING1, SMPDL3A, SNCA, SPON2, STOM, SYF2, TM7SF2, TXNIP, UBC, UQCRB, VAT1, VIM, ZFP36L1

Column: 12935_2024_3305_MOESM1_ESM.pdf-13-HTRA11
Genes (30): ADH5, AKAP1, ALDH2, AMDHD2, BNIP3L, CD9, CDKN1A, CSRP2, DEPP1, DPP7, EBP, EDNRB, ERG28, HLA-C, HSD17B12, ID3, JUND, LITAF, MAP1B, MIMS2, NAMPT, SC5D, SERPINB6, SOD2, TCF21, TGM2, TRAPPC6A, WBP2, ZNF106, ZNF581

Column: 12935_2024_3305_MOESM1_ESM.pdf-13-HTRA1
Genes (47): ADH5, AKAP12, ALDH2, AMDHD2, BNIP3L, CD9, CDKN1A, COL6A2, CSRP2, CST3, DEPP1, DPP7, EBP, EDNRB, ERG28, FCGRT, H3-3A, HCFC1R1, HLA-A, HLA-C, HSD17B12, ID3, ITM2B, JUNB, JUND, LITAF, LUM, MAP1B, MIMS2, MYO6, NAMPT, PLAAT4, PLPP1, PTN, SC5D, SERPINB6, SERPINF1, SOD2, SOX4, TCF21, TGM2, TIMP2, TRAPPC6A, WBP2, ZFP36L2, ZNF106, ZNF581

Column: 12935_2024_3305_MOESM1_ESM.pdf-14-DDIT4
Genes (46): AKR1B1, ALDOA, ANXA1, ANXA2, AP2M1, ARPC3, ATP5MC3, BDKRB2, CALR, CD63, CD99, COPE, COPS6, EIF3I, ENO1, ETFB, G6PD, GAPDH, GSTP1, HNRNPA1, HSPA5, LDHA, LGALS3, LMNA, MGST1, NDUFB8, NNMT, NPM1, NQO1, PCLAF, PDIA6, PDPN, PKM, PLIN3, PPIB, PRDX1, PRDX2, PRDX4, PRRX1, PSMB1, PSMB6, PSMD8, PTGR1, S100A11, SKP1, TPI1

Column: 12935_2024_3305_MOESM1_ESM.pdf-14-DDIT4_1
Genes (48): AKR1B1, ALDOA, ANXA1, ANXA2, AP2M1, ARPC3, ATP5MC3, BDKRB2, CALR, CD63, CD99, COPE, COPS6, EIF3I, ENO1, ETFB, G6PD, GAPDH, GPX3, GSTP1, HNRNPA1, HSPA5, LDHA, LGALS3, LMNA, MGST1, NDUFB8, NNMT, NPM1, NQO1, PCLAF, PDIA6, PDPN, PKM, PLIN3, PPIB, PRDX1, PRDX2, PRDX4, PRRX1, PSMB1, PSMB6, PSMD8, PTGR1, RBP1, S100A11, SKP1, TPI1

Column: 12935_2024_3305_MOESM1_ESM.pdf-15-IFITM21
Genes (42): ALDH1A1, ANXA11, APOBEC3C, ARPC1B, ATP5F1C, BASP1, CAVIN3, CHMP2A, CLIC1, DDOST, EBPL, ECM1, EIF5A, IGFBP6, LMAN2, MDH2, MGST3, MRPL28, MXRA8, NANS, NDUFV2, PDIA3, PHGDH, PITX1, PSMA7, REXO2, RPS27L, S100A10, SCAND1, SDHC, SERPINH1, SQSTM1, SRSF2, SRSF3, TALDO1, TECR, TKT, TMBIM6, TMED9, UCHL1, UQCRC1, YWHAE

Column: 12935_2024_3305_MOESM1_ESM.pdf-15-IFITM2
Genes (49): ALDH1A1, ANXA11, APOBEC3C, ARPC1B, ATP5F1C, BASP1, CAVIN3, CHMP2A, CLIC1, DDOST, EBPL, ECM1, EIF5A, FHL2, GLRX, HLA-C, IGFBP6, KRT18, LMAN2, MDH2, MGST3, MRPL28, MT1E, MXRA8, MYDGF, NANS, NDUFV2, PDIA3, PHGDH, PITX1, PSMA7, REXO2, RPL22L1, RPS27L, S100A10, SCAND1, SDHC, SERPINH1, SQSTM1, SRSF2, SRSF3, TALDO1, TECR, TKT, TMBIM6, TMED9, UCHL1, UQCRC1, YWHAE

Column: 12935_2024_3305_MOESM1_ESM.pdf-16-LXN1
Genes (35): ADIRF, ATP5F1E, AXL, CAMK2N1, CDC42, CEBPD, CLDN11, CRIM1, CTNNB1, CTSC, FTH1, GDF15, GNG12, ITGAE, LRRC75A, MGAT5, MT-CO1, MT-CO2, MT-ND4, NABP1, OST4, POLR2L, PPDPF, RPL34, RPL39, RPS28, RPS29, SDC4, SERF2, TMA7, TMEM47, TMSB10, TMSB4X, TOMM7, WNT5A

Column: 12935_2024_3305_MOESM1_ESM.pdf-16-LXN
Genes (47): ADIRF, ATP5F1E, ATP5MK, AXL, CAMK2N1, CDC42, CEBPD, CITED2, CLDN11, CRIM1, CTNNB1, CTSC, EXT1, FTH1, FTL, GDF15, GNG12, IGFBP5, ITGAE, LRRC75A, MGAT5, MPC2, MT-CO1, MT-CO2, MT-ND4, NABP1, OPN3, OST4, PAPSS2, POLR2L, PPDPF, RPL34, RPL39, RPS28, RPS29, SDC4, SERF2, SPON2, TCF21, TMA7, TMEM47, TMSB10, TMSB4X, TOMM7, VIM, WNT5A, ZFAND5

Column: 12935_2024_3305_MOESM1_ESM.pdf-17-COMMD6
Genes (32): ADAMTS5, ATOX1, ATP13A3, ATP6V1A, BBLN, BEX3, CEMIP, COPS9, COX14, DDAH1, ELL2, FSTL1, GJA1, GUK1, HEG1, IGF2, LAMC1, LASP1, MT-ND1, MT-ND5, NBDY, NDUFAF8, NME4, PAPPA, PRNP, PXDN, SLC40A1, TLK1, TMTC1, TNS3, UBL5, YWHAG

Column: 12935_2024_3305_MOESM1_ESM.pdf-17-COMMD6_1
Genes (46): ADAMTS5, ATOX1, ATP13A3, ATP6V1A, BBLN, BEX3, CEMIP, COPS9, COX14, DDAH1, ELL2, FSTL1, GABARAPL1, GJA1, GPRC5A, GUK1, HEG1, IGF2, IGFBP3, LAMC1, LASP1, LMO7, MMP24OS, MT-ND1, MT-ND5, NBDY, NDUFAF8, NEDD8, NME4, PAPPA, PRNP, PXDN, RND3, SLC40A1, SLC7A11, SMURF2, STAT1, STMP1, SULF1, TLK1, TMTC1, TNS3, TXNRD1, UBL5, USP53, YWHAG

Column: 12935_2024_3305_MOESM1_ESM.pdf-18-VGLL3
Genes (27): ANXA5, B4GALT1, CCL21, CCN2, CCND2, COL5A2, COX17, CTTN, EPAS1, HSP90AA1, HSP90AB1, HSP90B1, LAPTM4A, LBH, MT-ND2, PDE5A, PGK1, RDH10, RPN2, RTN4, SLC38A2, SSB, TMEM59, TP53I11, TRAM1, UBE2K, UBXN4

Column: 12935_2024_3305_MOESM1_ESM.pdf-18-VGLL3_1
Genes (47): ANXA2, ANXA5, AXL, B4GALT1, CCL2, CCN2, CCND1, CCND2, CD63, CLDN11, COL5A2, COX17, CTNNB1, CTTN, CYP1B1, DAB2, EPAS1, GAS6, HLA-A, HLA-C, HSP90AA1, HSP90AB1, HSP90B1, ITM2B, LAPTM4A, LBH, LRRC75A, MT-ND2, PDE5A, PDIA3, PGK1, PSMA7, RDH10, RHOBTB3, RPN2, RTN4, SDC4, SLC20A2, SLC38A2, SSB, TALDO1, TMBIM6, TMEM59, TP53I11, TRAM1, UBC, UBXN4

Column: 12935_2024_3305_MOESM1_ESM.pdf-19-HSPA51
Genes (35): ACTB, ANXA6, APLP2, ATP1B3, ATP5F1B, ATP6AP2, CALD1, CCT5, CLU, COPB2, CTSL, DNAJA1, EMC7, EPHX1, ERP44, HACD3, IGFBP7, LRP1, MAGED2, MDH1, MVP, MYL12A, MYL12B, NUCB2, PCOLCE2, PSMA3, PSMA4, REEP5, RNH1, SEC62, SPCS2, TPM2, TUBA1A, UBB, XRCC6

Column: 12935_2024_3305_MOESM1_ESM.pdf-19-HSPA5
Genes (49): ACTB, ADH5, ANXA1, ANXA6, APLP2, ATP1B3, ATP5F1B, ATP6AP2, C1R, CALD1, CCT5, CD9, CLU, COPB2, COPS6, CTSL, DNAJA1, EMC7, EPHX1, ERP44, GSTP1, HACD3, HLA-B, IGFBP7, LGALS3BP, LMNA, MAGED2, MDH1, MGST1, MVP, MYL12A, MYL12B, NUCB2, PCOLCE, PPIB, PRDX1, PRDX4, PSMA3, PSMA4, REEP5, RNH1, SEC62, SPCS2, TPM2, TUBA1A, UBB, UCHL1, UQCRC1, XRCC6

Column: 12935_2024_3305_MOESM1_ESM.pdf-20-LAMP11
Genes (29): ACTR10, ARF4, ARL6IP5, CCT2, CD47, CDC123, CYBA, DHRS7, EPRS1, FUCA2, GSTO1, HEXB, NDUFA9, NDUFS2, NUDC, PPP1R7, PSMB11, PSMC2, PSMC3, PSMC4, PSMD1, PSMD6, PSMD7, RABAC1, RARS1, SLC3A2, TPM1, VCP, XRCC5

Column: 12935_2024_3305_MOESM1_ESM.pdf-20-LAMP1
Genes (49): ACTG2, ACTR10, ALDOA, ARF4, ARL6IP5, ARPC3, C1S, CCT2, CD47, CDC123, COPE, CTSA, CTSC, CYBA, DHRS7, ENO1, EPRS1, FUCA2, GSN, GSTO1, HEXA, HEXB, LAMP2, LGALS3, MDH2, NDUFA9, NDUFS2, NQO1, NUDC, PDIA6, PKM, PPP1R7, PSMB1, PSMC2, PSMC3, PSMC4, PSMD1, PSMD6, PSMD7, PSMD8, RABAC1, RARS1, REXO2, SKP1, SLC3A2, TIMP1, TPM1, VCP, XRCC5

Column: 12935_2024_3305_MOESM1_ESM.pdf-21-DEGS1
Genes (38): ACAT1, AIMP1, ATP6V0D1, BLVRA, C1GALT1C1, CALR, CAPZB, CCT7, DDX1, EIF4A3, EMC3, G6PD, GHITM, GSTM3, HADHB, HDAC2, ILK, KIF5B, LDHB, LMAN1, LRPAP1, MAGED1, OCIAD1, P4HA2, PDHB, PRMT1, PSMB3, PSMC1, PSME2, RAC1, RRAGA, SF3B2, SHANK3, SIL1, SOD1, SON, TAX1BP1, TUBB4B

Column: 12935_2024_3305_MOESM1_ESM.pdf-21-DEGS1_1
Genes (48): ACAT1, AIMP1, AP2M1, ATP5F1C, ATP6V0D1, BLVRA, C1GALT1C1, CALM2, CALR, CAPZB, CCT7, DDOST, DDX1, EIF4A3, EMC3, FDPS, G6PD, GHITM, GSTM3, HADHB, HDAC2, ILK, KIF5B, LDHB, LMAN1, LRPAP1, LUM, MAGED1, NNMT, OCIAD1, P4HA2, PDHB, PHGDH, PRDX2, PRMT1, PSAP, PSMB3, PSMC1, PSME2, RAC1, RRAGA, SCPEP1, SF3B2, SIL1, SOD1, SON, TAX1BP1, TUBB4B

Column: 12935_2024_3305_MOESM1_ESM.pdf-22-ATP5A1
Genes (39): ACTR3, ARL1, ASNS, ATP6V1E1, ATXN10, BCAP31, CCT4, CLTA, CNN3, CPNE3, DDX24, DPM1, DYNC1I2, ECH1, EMC2, EMP3, FAM50A, FERMT2, HAT1, HNRNPH2, HSPA9, IK, NDUFC2, NUCLEOLIN, OAT, PCMT1, PUF60, RAB2A, SDHA, SGCE, SNRPB2, TMEM50A, TPR, TUFM, UNC50, UQCRC2, VPS29, VPS35, XRN2

Column: 12935_2024_3305_MOESM1_ESM.pdf-22-ATP5A1_1
Genes (49): ACTR3, ALDH2, ARL1, ASNS, ATP6V1E1, ATXN10, BCAP31, CCT4, CHMP2A, CLTA, CNN3, CPNE3, DDX24, DPM1, DYNC1I2, ECH1, EMC2, EMP3, ETFB, FAM50A, FERMT2, GRN, HAT1, HNRNPH2, HSPA9, IK, MYL6, NANS, NDUFC2, NUCLEOLIN, OAT, PCMT1, PERP, PTGR1, PUF60, RAB2A, SDHA, SERPINF1, SERPINH1, SGCE, SNRPB2, TMEM50A, TPR, TUFM, UNC50, UQCRC2, VPS29, VPS35, XRN2

Column: 12935_2024_3305_MOESM1_ESM.pdf-23-PSMD2
Genes (43): ACTN1, ADRM1, AKR1B10, ANXA4, ANXA7, ATIC, CALU, CD151, COPS4, DECR1, DNAJC8, ETFA, FH, FKBP3, GLB1, GPX8, HNRNPK, HSPD1, LEPROT, MFAP1, MICU2, MORF4L1, PEPD, POLR2G, PSMA5, PSMD4, RCN2, RPN1, SDCBP, SERPINE2, SMC3, SRI, SRP54, SUCLG1, SYPL1, TFPI, TRAPPC4, TUBB2A, TXNL1, UFL1, VCAM1, YWHAB, ZNF622

Column: 12935_2024_3305_MOESM1_ESM.pdf-23-PSMD2_1
Genes (49): ACAT2, ACTN1, ADRM1, AKR1B1, ALDH1A1, ANXA4, ANXA7, ATIC, CALU, CCPG1, CD151, COPS4, DECR1, DNAJC8, ECM1, ETFA, FH, FKBP3, GLB1, GPX8, HNRNPK, HSPD1, LEPROT, MFAP1, MGST3, MICU2, MORF4L1, MYL9, PEPD, POLR2G, PSMA5, PSMD4, RCN2, RPN1, SDCBP, SERPINE2, SMC3, SRI, SRP54, SUCLG1, SYPL1, TFPI, TRAPPC4, TUBB2A, TXNL1, UFL1, VCAM1, YWHAB, ZNF622

Column: 12935_2024_3305_MOESM1_ESM.pdf-24-PSMD14
Genes (39): AGA, AIFM2, AKR1C1, ATP5PB, BLVRB, BSG, CALM1, CAPZA2, CCT3, CNIH4, COPB1, CORO1B, CTNNA1, DNAJB11, DPP3, EID1, EIF4A1, F10, GBE1, GGNBP2, HERPUD1, HNRNPU, HSPA8, ITGB1, KPNA2, MTX1, NDFIP1, ORMDL2, OS9, PFKP, PLRG1, RBM42, RER1, SEC13, SELENOS, SKIC8, SUPT16H, SYNCRIP, TRPV2

Column: 12935_2024_3305_MOESM1_ESM.pdf-24-PSMD14_1
Genes (49): ACTA2, AGA, AIFM2, AKR1C1, ATP5PB, BLVRB, BSG, CALM1, CAPZA2, CCT3, CNIH4, COPB1, CORO1B, CTNNA1, DNAJB11, DPP3, EID1, EIF4A1, F10, FBLN1, GBE1, GGNBP2, HERPUD1, HNRNPA2B1, HNRNPU, HSPA8, ITGB1, KPNA2, LDHA, MTX1, NDFIP1, NDUFB8, ORMDL2, OS9, PFKP, PLD3, PLRG1, PSMB6, RBM42, RER1, SEC13, SELENOS, SKIC8, SMPDL3A, SQSTM1, SUPT16H, SYNCRIP, TMED9, TRPV2

Column: 12935_2024_3305_MOESM1_ESM.pdf-25-IFNGR1
Genes (45): AHSA1, ATP5PD, CARS1, CBR1, CCT6A, CCT8, CFH, DCAF13, DDX51, EIF6, FAP, FEZ2, GLRX3, HACD1, HM13, HNRNPM, HSPA1A, LACTB2, MESD, MGMT, MT-ND6, NAE1, NEMF, NFE2L2, NUCB1, PDHA1, PON2, PPP1R12A, PPP2R1A, PRCP, PSMB2, PSMB5, PSMC6, PSMD13, PSMG1, PTPN2, SF3B1, SLC1A5, SRSF11, TCP1, TM9SF2, TMEM165, TSPAN4, UROD, VTN

Column: 12935_2024_3305_MOESM1_ESM.pdf-25-IFNGR1_1
Genes (49): AHSA1, ATP5PD, CARS1, CBR1, CCT6A, CCT8, CFH, CTSD, DCAF13, DDX5, EIF6, FAP, FEZ2, GLRX3, HACD1, HM13, HNRNPM, HSPA1A, LACTB2, MESD, MGMT, MT-ND6, NAE1, NEMF, NFE2L2, NUCB1, PDHA1, POMP, PON2, PPP1R12A, PPP2R1A, PRCP, PSMB2, PSMB5, PSMC6, PSMD13, PSMG1, PTN, QSOX1, SF3B1, SLC1A5, SRSF11, TCP1, TM9SF2, TMEM165, TRAM1, TSPAN4, UROD, VTN

Column: 12935_2024_3305_MOESM1_ESM.pdf-26-COL6A22
Genes (42): ACSL3, CLN5, DDRGK1, GBP1, HPF1, HSPA4, IDH3G, KARS1, KDELR2, LACTB, MRPS22, MTCH2, NAA20, NDUFS3, NEXN, NIT2, NOL7, NOP56, NUDT5, P4HB, PRDX5, PRDX6, PRPF40A, PSMA1, PSMD12, PSME1, RAB11A, RAB7A, RBM8A, RDX, SCFD1, SGCB, SQOR, SSBP1, TAGLN, TERF2IP, TMEM176B, TSG101, TUBA1B, VDAC3, VPS26A, WLS

Column: 12935_2024_3305_MOESM1_ESM.pdf-26-COL6A2
Genes (48): ACSL3, AKAP12, ASPH, CLN5, DDRGK1, FDFT1, GBP1, HPF1, HSPA4, IDH3G, KARS1, KDELR2, LACTB, MRPS22, MTCH2, MYO6, NAA20, NDUFS3, NEXN, NIT2, NOL7, NOP56, NUDT5, P4HB, PAMR1, PRDX5, PRDX6, PRPF40A, PSMA1, PSMD12, PSME1, RAB11A, RAB7A, RBM8A, RDX, SCFD1, SGCB, SLC16A3, SQOR, SSBP1, TAGLN, TERF2IP, TMEM176B, TSG101, TUBA1B, VDAC3, VPS26A, WLS

Column: 12935_2024_3305_MOESM1_ESM.pdf-27-NAGK
Genes (44): ACOT9, ATP1A1, ATP6V1H, BZW1, CACYBP, CASP1, CCDC47, CD55, CTSB, CYC1, DCTN3, DHX36, DNAJC1, HSD17B4, HSPA2, IFT25, ILF2, ITFG1, LEPROTL1, MORF4L2, MRPL47, NARS1, NASP, NDUFV1, P3H1, PBDC1, PCK2, PGM3, PIGK, PPA1, PPHLN1, PSMB7, PSMD11, RAN, RBBP7, SAP18, SCCPDH, SMARCA1, SPPL2A, TMBIM4, TXNDC9, VDAC1, WARS1, YWHAQ

Column: 12935_2024_3305_MOESM1_ESM.pdf-27-NAGK_1
Genes (49): ACOT9, ANXA11, ATP1A1, ATP6V1H, BZW1, CACYBP, CASP1, CCDC47, CD55, CLIC1, CTSB, CYC1, DCTN3, DHX36, DNAJC1, HSD17B4, HSPA2, IFT25, ILF2, ITFG1, LEPROTL1, MORF4L2, MRPL47, NARS1, NASP, NDUFV1, P3H1, PBDC1, PCK2, PGM3, PIGK, PLPP1, PPA1, PPHLN1, PSMB7, PSMD11, RAN, RBBP7, S100A11, SAP18, SCCPDH, SERPINB6, SMARCA1, SPPL2A, TMBIM4, TXNDC9, VDAC1, WARS1, YWHAQ

Column: 12935_2024_3305_MOESM1_ESM.pdf-28-SPARC
Genes (44): ALDH7A1, ALG5, APMAP, ARL3, CAPG, CDC37, CHMP5, COLEC10, COMT, DAD1, DCTN6, DLD, EEA1, EFEMP2, ERGIC2, IFI16, IKBIP, LAP3, LARP7, MFGE8, NDUFB4, NECTIN2, PARK7, PDIA4, PIR, PPIL4, PRKDC, RCN1, RCN3, SARAF, SCARB2, SMARCA5, SNX2, SP100, SPCS1, SRP72, SRRM1, SUCLA2, TCEAL4, TFG, TFPI2, TWF2, VWA5A, WDR1

Column: 12935_2024_3305_MOESM1_ESM.pdf-28-SPARC_1
Genes (49): ALDH7A1, ALG5, APMAP, ARL3, CAPG, CDC37, CHMP5, COLEC10, COMT, CST3, DAD1, DCN, DCTN6, DLD, EEA1, EFEMP2, ERGIC2, HSD17B12, IFI16, IKBIP, LAP3, LARP7, LXN, MFGE8, NDUFB4, NECTIN2, PARK7, PDIA4, PIR, PPIL4, PRKDC, RCN1, RCN3, SARAF, SCARB2, SMARCA5, SNX2, SP100, SPCS1, SRP72, SRRM1, SUCLA2, TCEAL4, TECR, TFG, TFPI2, TWF2, VWA5A, WDR1

Column: 12935_2024_3305_MOESM1_ESM.pdf-29-HSD17B10
Genes (45): ACADVL, ATP5PO, CD46, COPG1, COPS5, DERL2, ECHDC1, ESD, FBLN5, GNAI3, IDH3B, JKAMP, MALSU1, MRPL13, MRPS5, NDUFA8, PA2G4, PGAM1, PGRMC2, PLS3, PMPCB, PPA2, PPIG, PSAT1, PSMB9, RAB1A, RBM25, RRBP1, RSU1, RTCB, RTRAF, SDHB, SFT2D1, SNW1, SNX17, STIP1, TBCB, TEX264, TMED10, TRIP6, TTC14, TXN, UBE2L3, UFD1, YIPF3

Column: 12935_2024_3305_MOESM1_ESM.pdf-29-HSD17B10_1
Genes (49): ACADVL, ASAH1, ATP5PO, CD46, COPG1, COPS5, DERL2, ECHDC1, ERP29, ESD, FBLN5, GBP2, GNAI3, IDH3B, JKAMP, MALSU1, MRPL13, MRPS5, NDUFA8, PA2G4, PGAM1, PGRMC2, PLS3, PMPCB, PPA2, PPIC, PPIG, PSAT1, PSMB9, RAB1A, RBM25, RRBP1, RSU1, RTCB, RTRAF, SDHB, SFT2D1, SNW1, SNX17, STIP1, TBCB, TEX264, TMED10, TRIP6, TTC14, TXN, UBE2L3, UFD1, YIPF3

Column: 12935_2024_3305_MOESM1_ESM.pdf-30-CLPTM1
Genes (37): AARS1, ACO1, BCLAF1, BUD23, COXFA4, CPQ, CYB5R3, DARS1, DNAJA2, DYNC1H1, EIF2S2, EZR, GLA, HNRNPD, ISG15, LARS1, NCSTN, NDUFA12, PSG4, PSMC5, PTS, PWP1, SAR1A, SBDS, SEC63, SLC75A1, SNRNP70, SPART, THRAP3, TOP1, TUBA1C, TUBB, TXNDC15, UCHL3, UGP2, USP14, WASHC4

Column: 12935_2024_3305_MOESM1_ESM.pdf-30-CLPTM1_1
Genes (48): AARS1, ACO1, APP, BCLAF1, BRIX1, BUD23, COXFA4, CPQ, CYB5R3, DARS1, DNAJA2, DYNC1H1, EIF2S2, EZR, FHL2, GCLM, GLA, GPNMB, HNRNPD, IDI1, ISG15, LARS1, LMAN2, NCSTN, NDUFA12, PLIN2, PSG4, PSMC5, PTS, PWP1, SAR1A, SBDS, SEC63, SLC75A1, SNRNP70, SPART, THRAP3, TOP1, TPI1, TUBA1C, TUBB, TUBB6, TXNDC15, TXNRD1, UCHL3, UGP2, USP14, WASHC4

Column: 12935_2024_3305_MOESM1_ESM.pdf-31-NRBP1
Genes (37): ADAM9, AKR7A2, ATP5IF1, BST1, CANX, CAP1, CAPN1, CAPN2, CERCAM, DNAJC7, DPP4, EIF3A, FILIP1L, GFPT1, GSPT1, HNRNPA3, HNRNPF, IDH1, ITM2C, KDELR3, MANF, MAP1A, ME1, MYH10, NDN, OLFML3, PA2G4, PARVA, PDCD6IP, SEC31A, SNAPC1, TCEAL9, THOC2, TRAPPC2L, TUBA4A, UBA1, XBP1

Column: 12935_2024_3305_MOESM1_ESM.pdf-31-NRBP1_1
Genes (48): ADAM9, AKR7A2, ATP5IF1, ATP5MC3, BST1, CANX, CAP1, CAPN1, CAPN2, CERCAM, CFD, COL1A2, DHCR7, DNAJC7, DPP4, EBP, EDNRB, EIF3A, FILIP1L, GFPT1, GSPT1, HNRNPA3, HNRNPF, IDH1, ITM2C, KDELR3, LAMC1, MANF, MAP1A, MAP1B, ME1, MSMO1, MYH10, NDN, NEU1, OLFML3, PARVA, PDCD6IP, PLAAT4, SEC31A, SNAPC1, STOM, TCEAL9, THOC2, TRAPPC2L, TUBA4A, UBA1, XBP1

Column: 12935_2024_3305_MOESM1_ESM.pdf-32-PMP22
Genes (34): ACTR2, ARHGAP29, ATP2B1, ATRX, CADM1, CAND1, CKAP4, DDB1, EIF5B, GJD3, GOLGB1, HIF1A, IGFBP2, IL32, ITGA1, KLC1, KTN1, LIMCH1, LOX, LOXL2, MAP4, MYADM, NID2, NPTN, PALLD, PGD, PRKCSH, PRSS23, SEC23A, TKTL1, TNFRSF11B, TPBG, USP47, VMP1

Column: 12935_2024_3305_MOESM1_ESM.pdf-32-PMP22_1
Genes (49): ACTR2, ARHGAP29, ATP2B1, ATRX, CADM1, CAND1, CKAP4, CSRP2, DDB1, EIF5B, F3, FSTL1, GDF15, GJA1, GOLGB1, HIF1A, IGFBP2, IL32, ITGA1, KLC1, KTN1, LAMA4, LAMB1, LIMCH1, LMO7, LOX, LOXL2, MAP4, MMP14, MYADM, NAMPT, NID2, NME1, NPTN, PALLD, PDLIM7, PDPN, PGD, PRKCSH, PRSS23, S100A10, SEC23A, STC2, TGFBI, TKT, TNFRSF11B, TPBG, USP47, VMP1

Column: 12935_2024_3305_MOESM1_ESM.pdf-33-CYR61
Genes (49): ADAMTS1, ARID5B, CCN2, CES1, CLTC, COL1A1, COL3A1, COL6A1, CTSK, DST, FLNA, FLNB, FN1, GLS, IARS1, IGFBP3, IQGAP1, ITGAV, MACF1, MGP, MMP2, MYLK, OSMR, P3H2, PAPSS2, PCYOX1, PRNP, PTGDS, RARRES2, RDH10, SBSPON, SCAF11, SLC2A1, SLC38A1, SLC7A11, SMTN, SPON2, SQLE, STAT1, SVEP1, TFRC, THBS1, THBS2, TMEM176A, TMEM47, TNPO1, TRPA1, VCL, WNT5A

Column: 12935_2024_3305_MOESM1_ESM.pdf-34-N4BP2L2
Genes (49): A2M, ADGRD1, AHNAK, ANTXR1, BRI3, C12orf75, CAMK2N1, CARD16, CCND1, COL12A1, COL5A2, COL6A1, CRIM1, DKK1, EPHB6, FBN1, FBN2, FHL1, FLNA, FSTL1, GNG12, GTF2I, IGF2, IGFBP2, IGFBP4, IMPA2, ITGAV, KRT18, LPP, MYADM, MYH9, NFASC, NR2F2, OST4, PRRX1, PRRX2, RALGPS2, RPLP1, RPS2, S100A4, S1PR3, SBSPON, SLC38A2, SULF1, TFRC, THBS2, TIMP2, TP53I11, VCL
